Paper: PMC12670574
Gene lists read by software from the paper's tables and supplementary files (Rummagene). Names were converted to human gene symbols, whatever the organism studied; row order is not kept.

Column: mmc2.xlsx-S_Table3-Unnamed_0
Genes (454): ZNF317, SMAD3, ZNF770, ZNF143, SNAI3, KLF11, ZNF430, PBX3, ZSCAN4, BATF, DUXA, ZNF141, HOXC9, PRDM1, ZNF341, IRF5, ZNF75D, REST, SP3, PBX2, ZSCAN23, ZFP3, REL, TP63, NFKB1, NEUROD2, KLF5, TFAP4, HOXB6, HOXC11, ZNF316, FOS, EHF, NR2F1, TBX18, ESR1, ZNF282, DPF1, ZNF331, NHLH1, ZIC5, NKX6-3, GCM2, SCRT1, TBX21, ZNF787, NKX2-3, PROX1, EVX2, FOXD2, ZNF780A, NEUROD1, ERF, ESRRA, TWIST1, ELF4, EBF3, VDR, ZNF257, TEAD3, MAFA, BHLHE23, BACH2, ZKSCAN5, PLAGL2, TBR1, ZBTB22, TFAP2B, HOXB8, E2F2, ZKSCAN1, ZFP69, ELK1, POU4F2, JUND, YY2, HOXB3, FOXE1, ZSCAN31, EOMES, MXI1, ZBTB20, ZEB1, HOXA7, GATA1, FIGLA, ZBTB6, TGIF1, ETS2, ZNF296, ZNF75A, ZNF177, KLF16, VAX2, RFX2, BACH1, CTCFL, TFDP1, ZFP42, KLF9, MYB, JUN, ZBTB44, MAFF, YBX1, CREB1, NR4A1, CEBPD, ZNF304, E2F1, OLIG2, MEIS3, KLF15, TGIF2, HINFP, ZNF513, SIX2, ZNF808, TBX19, RFX1, ATF2, KLF2, FOXC2, ZSCAN16, HNF1B, HOXD12, NR1D1, EMX2, ELK3, ZNF76, ZBTB43, TEAD4, NR2C1, NKX2-2, ZNF506, RUNX2, ZNF580, RBPJ, NR1I2, ZNF823, HOXA9, ZNF524, ZNF821, ZBTB42, ATF3, OLIG1, ZNF565, ATF4, SP9, GSC2, HOXD3, PDX1, VENTX, KLF14, ZNF765, ZFP1, ESR2, ZBTB45, ZNF28, SOX18, OSR1, ATF6, ZNF793, NKX2-8, USF2, ZNF623, PAX5, SIX1, KLF13, SREBF1, RORB, SPIB, FOSL1, BATF3, HMGXB4, ZNF322, KLF17, NKX2-5, TBX3, SP4, HHEX, MEOX2, PITX2, ATF6B, TCF4, SP1, MAFK, NR1I3, TBX15, MSANTD3, ATF7, ZNF528, TEAD1, BSX, DLX5, ZNF610, ELF5, ZNF534, KLF4, MAFG, NRL, ZNF768, ZBTB18, NR4A2, SPI1, IKZF1, HOXD8, HOXB9, ELF1, ZNF189, GCM1, ZNF479, NFATC4, TCF7L2, FOSL2, EVX1, ZBED1, ZNF680, RARA, LEF1, ATOH7, CEBPA, NFYB, ZNF93, TBXT, ZNF449, EGR3, SPDEF, RFX4, ZNF24, IRF8, ZBTB7B, SPIC, SREBF2, ADNP, ZNF682, DPRX, TBX5, TCF7L1, PRRX2, MGA, NR5A1, RREB1, ZNF274, MEIS1, HOXD11, CEBPB, ETV4, CEBPG, ZNF652, SNAI2, VSX1, HOXB2, CREB3L1, NFIB, NR1D2, ZNF23, ERG, EGR4, ZNF425, HOXC13, ELF3, ZNF525, ZSCAN9, TFAP2E, ZNF174, HOXA6, GATA3, PPARD, ZNF16, HOXA4, NR6A1, MYOD1, ZNF263, HLF, MAZ, ZBTB14, THRB, ZNF354C, HOXB4, DRGX, ZNF382, FLI1, ZNF771, HOXC4, ZBTB7A, ZNF133, MEIS2, FOSB, POU6F2, RHOXF2, HOXD10, HOXA5, ZNF549, ZNF519, ZSCAN1, ZBTB33, SNAI1, ZNF410, HNF1A, ETV2, ZNF467, NHLH2, ZNF750, ZNF671, ZNF100, ZNF816, NR2F2, ZBTB7C, NFKB2, OTX2, RUNX3, ZIC1, TP73, ZNF329, NR2C2, TBX20, ZNF684, ZNF490, ZNF92, CTCF, KLF10, HOXD4, ZNF417, RFX3, PITX1, FEV, ETV5, ZNF18, ZBTB32, KLF6, EN2, TLX2, ZNF597, RXRG, XBP1, ASCL1, ZNF45, OSR2, MAF, GRHL2, RELB, E2F6, FERD3L, ZNF134, ZNF8, BARX1, TGIF2LY, ZNF784, TGIF2LX, MYBL2, ZNF444, PPARG, ZNF276, ZBTB2, TBX6, ISL2, ELK4, VSX2, ZNF740, MZF1, POU4F3, ZFP57, RXRB, KLF3, BHLHE22, TCF3, EBF1, NR1H4, ZNF101, RFX5, GSX2, ETV7, GLIS3, NEUROG1, VAX1, JDP2, ETV1, HOXC10, TFAP2A, GATA4, ETS1, GABPA, HOXB7, ETV3, ZNF436, ELF2, HOXC12, INSM1, RUNX1, ZNF660, EGR2, OLIG3, ZIC3, HAND2, NFE2, LHX6, PKNOX1, ZFP41, RELA, ZNF84, ZNF708, RORA, ZNF254, ETV6, ZNF10, TEAD2, ZNF707, NFATC3, ZNF468, GATA2, CENPB, PKNOX2, TCF7, YY1, TBX2, THAP1, ZNF148, SCRT2, TP53, GLI3, NR3C1, TBX1, GATA6, MEOX1, PBX1, GATA5, NFATC2, ZNF32, NFE2L1, SP8, PAX6, TBX4, GSC, ZNF766, ZSCAN5A, HIC2, CREM, ZNF548, SP2, EN1, USF1, EGR1, ZSCAN29, VEZF1, ZNF343, GLI2, PLAG1, JUNB, GLIS1, NEUROG2, CEBPE, MYNN, TFAP2C

Column: mmc2.xlsx-S_Table4-Supplementary_Table_4_Differential_TF_motif_enrichment_analysis_results_from_differential_accessible_peaks_between_normal_tissues_and_primary_tumor_tissues
Genes (462): ZNF343, MEIS3, NEUROD2, GSC2, KLF2, FLI1, ELF4, ELF5, KLF3, ZNF16, FOS, BATF3, GLI3, ZNF808, ERG, ZIC3, ZNF682, ZNF141, PROX1, EN2, EGR1, MEIS1, USF2, NKX6-3, RELA, SNAI1, ZNF75A, ATF6B, ETV5, TBX19, ZBTB45, ZNF189, ZIC1, NOTO, ZBTB18, ZNF765, ZNF821, NKX2-8, ZNF10, ZSCAN23, ZNF528, MYCN, NHLH2, POU2F3, TCF4, ESR2, ATF6, ZNF282, HLF, GATA4, NRL, MYOG, ZNF304, ZNF263, ZNF467, ZNF92, EN1, ZNF680, TP53, TBR1, YY2, BCL11B, ZNF276, NKX2-3, TBX1, NRF1, ELF3, ZFP1, SP8, ZNF506, ZNF425, ZSCAN1, IKZF1, ZNF787, BACH2, ZNF490, ZNF768, SOX13, ZNF549, FOXC1, HNF4G, MXI1, ZNF660, GATA3, ADNP, ELF1, ZNF766, HMGXB4, PAX5, ZBTB43, VDR, ZIC4, CREB3L4, ZBTB33, TLX2, ZBED1, OVOL2, GATA6, NEUROG1, SPDEF, TBX6, ZNF254, HEY2, SMAD3, TEAD3, ZNF780A, ZNF519, TWIST1, RFX4, SP2, SREBF1, ZNF652, ISL2, XBP1, IRF8, EHF, SOX18, ZNF565, PBX3, ELK3, ZBTB44, ZNF524, TBX2, ZNF329, HNF4A, EMX2, KLF6, TBX5, NFKB1, ZSCAN4, ATF4, TCF7L2, PLAG1, EGR4, KLF10, CREB3, RREB1, BACH1, NKX2-5, ZSCAN29, ZKSCAN5, OSR1, CEBPA, NR4A2, NFYB, ERF, ZBTB6, TFAP2E, KLF5, HOXA9, ZNF143, ZNF23, ZIC5, MAZ, MYC, ZNF468, EOMES, MYOD1, ATOH7, MYF5, REL, ZNF704, NKX2-2, TP63, HHEX, HOXD8, ZNF75D, ETS1, NR1D2, NR2C2, ZSCAN31, HOXD4, HIC2, ZNF610, MAFA, TFAP2A, JUND, TFAP2C, VAX1, TEAD1, NR6A1, FOSB, OLIG3, VEZF1, CREB3L1, EBF3, GLIS1, ZNF274, ZNF823, ZBTB7B, NEUROD1, ZNF354C, ZNF24, ZFP57, BARX1, ZNF93, GABPA, MYNN, EBF1, ETS2, HOXC9, KLF11, GSC, ZNF410, MSANTD3, ETV2, SNAI2, HOXD12, ZNF18, SP9, ATF7, ZBTB37, ZBTB42, MYBL2, ZNF784, ZNF85, BATF, HOXB4, RBPJ, FERD3L, ZNF100, HOXA7, ZNF341, CEBPG, ZNF296, ZNF513, REST, PKNOX1, NR1H4, ZNF101, CTCFL, ZNF708, PRDM1, KLF13, MEIS2, PRRX2, TBX20, ZNF740, FOXC2, ELK4, JUNB, ZBTB14, HES1, E2F4, ZNF134, RFX2, POU2F2, GATA2, LEF1, ZBTB22, TBX18, NFATC3, MGA, ZNF148, CEBPD, RFX5, NR1I2, ZSCAN16, TCF7, ZNF479, RXRB, NFATC4, ZNF449, ZNF76, GLIS2, THRB, MZF1, FOSL2, ATF2, SPIC, HOXD3, MAFG, HOXA5, PITX2, SIX1, ZNF793, USF1, RORB, NFIB, TFDP1, ZBTB7C, E2F2, ZNF385D, ZKSCAN1, ZNF436, IRF4, GCM1, ZNF534, MTF1, OTX2, DACH1, ZNF750, FOXD2, TGIF2LX, ZBTB20, CTCF, DPF1, E2F8, ZFP42, PPARD, TGIF2LY, SP3, SPI1, PPARG, ESRRA, BSX, POU6F2, TBXT, TFAP2B, ZFP69, RARA, ETV4, ZNF707, RORA, SP4, HAND2, ZBTB32, ESR1, CREM, TEAD2, SNAI3, ZNF454, FIGLA, ZSCAN5A, FOXB1, ZNF28, ETV6, ZNF771, TGIF1, NR2F2, NR5A1, RELB, HINFP, NR4A1, ZNF257, DPRX, HNF1A, TP73, ZNF597, SPIB, NEUROG2, ZNF548, CEBPB, TBX21, ZNF322, ZFP41, RXRG, GSX1, TEAD4, ETV3, TCF7L1, HOXA4, EGR2, HOXB8, ZBTB2, VAX2, EVX1, PLAGL2, KLF9, NR1D1, MEOX1, BHLHE22, ZNF317, POU5F1, ZNF12, TBX4, SCRT1, ZNF174, ZNF684, HOXA6, TGIF2, GATA1, HOXC13, ZNF32, NFIC, KLF4, RUNX3, ZNF382, KLF14, ZNF177, NR2F1, NFATC2, FEV, NFE2, ZNF671, JUN, IRF5, NR2C1, ETV7, THAP11, ZNF580, SREBF2, ETV1, HOXC10, SCRT2, ELK1, GATA5, YY1, ZNF430, EVX2, ZNF345, TBX3, EGR3, ZNF396, HOXB3, GLI2, LHX6, CENPB, E2F6, HNF1B, TCFL5, TCF3, OSR2, GCM2, MYB, NHLH1, CEBPE, ZEB1, KLF17, CREB1, RUNX1, HOXB9, GSX2, SIX2, ZNF444, IRF6, SP1, ATF3, PKNOX2, ZNF84, PBX1, ZNF770, RUNX2, MAF, ZNF417, NFE2L1, HOXD10, TBX15, INSM1, FOXE1, ZNF623, ZNF140, JDP2, ELF2, MAFK, ZNF45, E2F1, YBX1, KLF16, SMAD5, GLIS3, TFAP4, HOXC4, KLF15, ZNF816, NFKB2, RFX1, FOSL1, ZBTB7A, ASCL1, THAP1, ZNF331

Column: mmc2.xlsx-S_Table5-Supplementary_Table_5_Differential_analysis_ofinferred_TF_motif_associated_chromatin_occupancy_accessibility_across_PDAC_organoid_subgroups
Genes (60): DUXA, IKZF1, ETV2, GSC2, GATA4, GATA1, FOS, HNF1B, POU6F2, ZBTB40, MEF2D, EHF, ELK3, ERF, SOX4, ZFP64, ERG, CEBPB, ELF5, CEBPG, GATA5, POU4F3, HNF1A, GATA6, MEF2B, ELF3, GATA3, HOXB13, SOX14, NR1I3, NR4A1, FLI1, NFATC4, ZFP28, GABPA, GATA2, CEBPE, POU4F1, ZSCAN9, ETV1, PRRX2, MYNN, JDP2, POU4F2, ZNF384, SOX10, TBX19, CEBPD, ELF1, LHX9, GSC, POU6F1, SOX15, ETS1, SOX8, ZNF680, ZNF24, HNF4G, ZNF84, FEV

Column: mmc2.xlsx-S_Table5-Unnamed_4
Genes (68): ELF5, MAFK, FOS, TEAD3, MAFF, BCL6B, ZNF316, FOSL2, BACH2, ZNF135, SPIC, ZNF479, OVOL1, JDP2, NFE2L1, E2F7, HSF4, MGA, MEIS3, TEAD1, TCF7L2, EOMES, ZBTB26, ZNF771, MAFG, ZNF680, NFATC3, BATF3, JUNB, BACH1, ZNF382, TEAD4, ZBTB22, PHOX2A, HSF2, ZFP64, TBX1, SPI1, ZNF85, BCL6, RUNX2, E2F8, NFE2, STAT1, TBX15, SPDEF, RUNX3, ZNF282, RUNX1, ZNF713, GRHL2, TEAD2, TFCP2, MEIS2, TBX21, TBX4, NR1H4, REL, ZNF248, TBX5, JUND, RARA, ZNF766, ZSCAN20, GRHL1, BATF, ZNF384, FOSL1

Column: mmc2.xlsx-S_Table5-Unnamed_8
Genes (82): ZNF565, TBX20, E2F2, CREB3L1, ZNF682, ZNF10, ZNF385D, KLF17, NR5A1, ZNF76, ZNF134, TCF4, HES6, EBF1, GCM1, RAX2, ZNF623, ZNF23, ZNF580, ZNF770, KLF9, ZNF263, ZNF548, GLI3, MITF, TFAP2E, GLIS1, GCM2, ZKSCAN5, ZBTB43, HNF4G, ESRRA, MYBL1, ZNF704, EVX1, ZNF816, ZNF549, ZNF304, ZNF16, MZF1, SCRT1, ZNF793, PLAG1, PLAGL2, NFKB2, BSX, ZNF322, MYC, PROX1, BCL11B, TP53, EVX2, DPRX, ZBTB37, NR3C1, INSM1, ZNF189, NRF1, CREB3L4, MYCN, ZNF101, HIF1A, PAX1, NKX2-2, ZNF707, OSR2, GLI2, ZNF100, HNF4A, DPF1, ZBTB33, ATF6, ZNF708, ZNF28, SOHLH2, GLIS2, BBX, TBX18, ZNF765, ARNT2, ZBTB7B, ZFP69

Column: mmc2.xlsx-S_Table5-Unnamed_12
Genes (66): NEUROG2, ASCL1, NEUROD1, ZNF133, ZNF23, YY2, OLIG1, PAX9, ZNF454, PAX8, KLF16, ZNF8, FOXP2, KLF15, FOXR2, ATOH7, RAX, FOXC2, FOXK2, PAX1, GBX2, HESX1, TCFL5, ZNF93, ESR1, FERD3L, ESX1, MSGN1, FOXA3, MYOD1, FOXG1, ZNF81, FOXP1, ZBTB14, ZNF410, MYOG, NHLH1, OLIG3, MYF5, OLIG2, BHLHE23, MSC, BSX, PBX1, FOXA2, CTCF, MIXL1, YY1, ZNF610, ZNF597, BHLHE22, THAP11, HINFP, HAND2, ZNF821, MYBL2, ZNF260, NKX2-2, NEUROD2, SNAI3, SP8, NEUROG1, ZBTB33, TCF4, TCF3, NFKB1

Column: mmc2.xlsx-S_Table6-Unnamed_4
Genes (78): GABPA, TCF7L2, ETS2, FEV, IRF7, IRF8, RUNX2, IRF4, FOXL1, ATF7, SIX2, CREM, CREB1, ZNF429, FOXO6, EOMES, ELK4, TBX1, GMEB2, IRF5, FOXD1, FOXG1, FOXO4, RUNX3, SPDEF, TGIF1, TBX4, TBX18, FOXK2, ETV3, ETV1, TBX5, TBX3, FOXC2, FOXA2, ERF, YY1, IRF1, ELF2, ELF4, FOSB, ELF1, TBX20, FOXK1, NKX2-8, FOXA3, ZNF441, TBR1, TBX6, LEF1, ATF6B, MGA, ZNF382, TBX2, ELK3, ELK1, ZNF597, ZNF460, FLI1, ZNF384, SIX1, TBX15, TCF7, IRF9, FOXP2, FOXP1, ERG, ZNF284, POU2F2, ATF3, ETV2, FOXO3, TBX21, FOXP3, TCF7L1, ETS1, FOXI1, NFKB2

Column: mmc2.xlsx-S_Table6-Unnamed_8
Genes (78): FOXA2, ATF2, ZNF284, LEF1, TBX2, FOXD1, TBX3, CLOCK, FOXL1, ZNF460, FOXP1, ETS2, NR4A2, ZNF441, FOXK2, EOMES, TCF7L2, ZNF81, ETV1, GMEB2, TBXT, IRF1, ZNF18, ATF3, FOXO6, FOXI1, FOXH1, GABPA, ETV3, TBX5, ELF2, FOXG1, FLI1, ZNF429, ATF7, FOXO3, NR2F2, ZNF382, RUNX3, ATF6B, RUNX2, FOXP2, FOXK1, IRF9, SPDEF, ZNF597, ERF, TBX18, FOSB, ELF4, MGA, TBR1, TBX15, CREB3, ELK3, CREM, FOXA3, NKX2-3, TBX6, IRF4, ETS1, IRF7, ELK1, FOXP3, ELF1, IRF8, ETV2, CREB1, TBX19, TBX1, ERG, TBX20, FEV, ELK4, TCF7, TBX21, FOXO4, TBX4

Column: mmc2.xlsx-S_Table6-Unnamed_12
Genes (75): NR4A2, IRF7, ZNF384, ELK4, ETV1, ERG, TBX6, MITF, NR2F2, CREB1, FOXL1, FOXO4, SREBF1, FOXA3, IRF1, ETV3, MGA, TBX15, ATF3, RORA, ERF, ETS1, ELF1, ATF6B, IRF4, FOXO6, ZNF135, SPDEF, TBX3, IRF9, MLXIPL, ELF4, TBX18, TBX1, FOXP3, ZNF284, EOMES, RUNX3, ZNF441, ATF2, GABPA, IRF8, ZNF429, ZNF81, RUNX2, GMEB2, TBX19, ELF2, ETS2, FEV, PKNOX2, TBXT, ELK3, FOXI1, NR2F1, ZNF382, ZNF18, TBX20, IRF2, ESRRA, ELK1, TBR1, FLI1, SREBF2, TBX2, ZNF460, TBX21, ATF7, ESRRB, CREM, FOSB, ETV2, CLOCK, TBX5, TBX4

Column: mmc2.xlsx-S_Table6-Unnamed_16
Genes (71): HLF, MZF1, ZNF528, ZNF189, RFX1, NKX2-5, ZNF660, ZNF506, MYOG, CEBPA, CEBPD, HOXB8, ZNF623, SOX13, NOTO, CEBPG, PRDM1, ZNF771, ZBTB42, HOXA7, ZNF823, ASCL1, HNF4A, SCRT1, TWIST1, RUNX1, ZNF24, ZFP69, ZNF513, ZNF479, SPIB, MXI1, ZBTB22, HOXD8, RARA, RFX3, PITX1, BACH1, CEBPE, NEUROD1, ZNF32, ZNF304, NR1D2, NRL, ZBTB26, ZKSCAN1, NT5C2, SPI1, RHOXF1, DACH1, ZSCAN16, ZSCAN20, ZNF565, MYF5, SPIC, NFE2L1, HNF4G, CEBPB, DBP, OSR2, HAND2, PITX2, ETV7, ZNF257, ZNF341, RHOXF2, NFIB, ZNF16, ZSCAN29, NR1H4, ATF4

Column: mmc2.xlsx-S_Table6-Unnamed_20
Genes (58): FOSL1, ZNF660, ETV6, ATF2, SREBF2, HES7, CEBPB, MXI1, USF2, BATF, RORB, FOSL2, ELF3, CEBPE, USF1, CREB1, SPI1, ADNP, SOX13, ZNF821, CEBPA, MEF2A, ZNF565, CEBPD, SPIC, ZNF680, NFKB1, JDP2, ZNF135, ZNF10, BATF3, SREBF1, EHF, JUND, ETV4, NFE2L1, ZNF296, ZNF513, NR2C1, ATF4, HLF, BCL11B, MAFK, ESRRA, NFE2, FOS, SPIB, IKZF1, ELF1, JUNB, ZBTB22, CEBPG, BACH2, ZNF768, NR4A2, BACH1, ELF5, NR1D2

Column: mmc2.xlsx-S_Table6-Unnamed_24
Genes (59): LHX6, LBX1, SOX18, MNX1, DPRX, GATA2, SHOX, GATA3, SOX7, BHLHE22, LHX5, TGIF2LY, NFATC3, ARGFX, MYNN, NKX6-2, HOXA1, PAX4, NKX6-1, OLIG2, MIXL1, PAX3, TP53, HOXB5, ESX1, VSX1, MEOX2, ISX, GSC, HNF1A, VENTX, MSGN1, PAX7, GATA5, OLIG1, LHX9, PRRX1, GATA4, ALX3, MESP2, PRRX2, OLIG3, NFATC4, GATA6, HOXA2, TGIF2LX, ZNF490, VSX2, ZSCAN9, BHLHE23, EMX1, GATA1, ZSCAN23, BARX2, NEUROG1, UNCX, GBX2, HOXC8, NEUROD2

Column: mmc2.xlsx-S_Table6-Unnamed_28
Genes (63): TBX4, PRRX2, IRX3, NEUROG1, TGIF2LX, ZNF8, HOXA4, ZNF260, POU6F1, MYF6, TBX21, PBX2, ZNF284, TBX5, SHOX, ATOH7, UNCX, ZFP64, ZNF429, ZNF384, GATA1, ARGFX, VSX2, GATA6, HOXC9, MAFF, PAX4, ZBTB40, EOMES, OLIG3, ISX, PHOX2A, ZNF146, DUX4, GATA2, TBX15, VSX1, TBR1, OLIG2, ZSCAN9, SOX7, TP53, ZFP28, ZNF248, NEUROG2, OLIG1, TGIF2, MGA, HOXA10, GATA4, TBX2, TGIF2LY, GATA5, TGIF1, GATA3, LHX9, ZBTB18, TBX1, MYNN, BHLHE23, MNX1, DMRT3, TBX6

Column: mmc2.xlsx-S_Table6-Unnamed_32
Genes (197): FOXP2, SNAI3, EOMES, FOXK2, SREBF1, GABPA, ELF5, NR1D1, MYB, FOXE1, CREM, ELF2, NFKB2, ZFP64, RELA, ZNF18, SIX1, ELK3, KLF2, IRF8, FOSB, SCRT1, BHLHE40, ZNF425, TBX1, ZNF771, IRF6, ZNF506, FOXO3, ZNF45, NR6A1, DPF1, TCF3, GFI1, TBXT, CREB3L1, MLXIPL, KLF9, ZNF134, ZNF76, SREBF2, IRF3, TBX2, TCF7, BHLHE41, MYCN, ATF3, IRF5, KLF13, KLF16, MNT, NR5A1, ZKSCAN1, NR2C1, ELF4, CREB3, KLF4, HES7, TBR1, ADNP, SPIB, ZNF276, KLF11, IRF7, ERG, ATF6B, REL, ETV5, TBX15, ZNF441, ESRRB, XBP1, SP2, YY1, SP9, MLX, EHF, ETV4, ELK4, KLF6, ATF2, FLI1, KLF10, ZBTB20, FOXA3, ZNF282, KLF14, HES2, ATF7, MYC, SP4, IRF9, ETV3, HOXD13, HEY2, ETS1, CREB1, GLI3, TBX18, NR4A2, ZNF148, SNAI1, RORB, PPARG, FOXG1, PAX5, FEV, RELB, MAZ, MITF, POU2F2, TBX6, PAX1, ZNF518A, FOXN3, ESRRA, SNAI2, TBX4, ZEB1, SOHLH2, PKNOX2, HIF1A, ZNF524, ELF3, FOXI1, SP1, FOXP3, KLF5, TCF7L2, MYOD1, TBX3, ATF6, TBX5, NR3C1, TFEC, TFE3, USF1, PLAG1, ZNF10, GRHL2, KLF17, FIGLA, EBF3, POU2F3, ETV2, ZNF740, IRF2, MGA, USF2, TCF4, RREB1, IRF4, HES6, ZNF28, POU5F1, SP8, TFEB, ZNF768, ELK1, IKZF1, HEY1, FOXO6, TBX21, HES5, ETV6, FOXL1, TBX20, ZKSCAN5, POU3F4, SCRT2, PAX9, ELF1, FOXD1, MSC, EBF1, SIX2, FOXO4, CREB3L4, NR2F1, TFAP4, ETV1, POU3F2, IRF1, ERF, VEZF1, ETS2, SPDEF, FOXK1, MAX, NFKB1, GLI2, SP3, NR2F2, GMEB2, ZNF274, SPI1, ARNT2
